Paper: PMC6293987
Gene lists read by software from the paper's tables and supplementary files (Rummagene). Names were converted to human gene symbols, whatever the organism studied; row order is not kept.

Column: v1.xml-Table_1-Gene
Genes (9): PIK3CA, FAT1, NOTCH1, NSD1, TP53, CASP8, AJUBA, CDKN2A, NFE2L2
